Paper: PMC3522772
Gene lists read by software from the paper's tables and supplementary files (Rummagene). Names were converted to human gene symbols, whatever the organism studied; row order is not kept.

Column: NIHMS416431-supplement-1.pdf-2-Oligo_name
Caption: the infection of VSV-DiL in WT and Trex1−/− cells by live cell fluorescence microscopy (**Supplementary Fig. 1a**)
Genes (11): IFIT1, IFITM3, IRF3, IRF7, MAVS, RIGI, STAT1, STAT2, STING1, TBK1, TFEB
